Paper: PMC6400416
Source: Rummagene, which extracts columns of genes from supplementary tables. Genes are given as human symbols even where the study used another organism, and not in the table's order.

Column: pgen.1007830.s010.xlsx-Sheet1-Well
Caption: and were verified by sequencing. For a list of all RNAi clones used, see **S4 Table**  RNAi clones used in this study.(XLSX)  Click here for additional data file
Genes (8): ELSPBP1, C3, TWF1, WHR1, MSH5, F7, GPANK1, C6orf47
